Source: Rummagene, which extracts columns of genes from supplementary tables. Genes are given as human symbols even where the study used another organism, and not in the table's order.

Genes (5): ZFHX3, HDAC9, NINJ2, PITX2, PRKCH
Column: main.nxml--Unnamed_0
Caption: small-vessel disease. The remaining SNPs were identified at the suggestive significance level of p<5×10−6. **Table 3**  Association signals for SNPs selecting for testing in the independent replication cohort by subtypeERRFI1NAA25 (C12orf30)SPSB4OXNAD1ALKBH8..AFG3L2ALDH2PRKAG2ARHGEF10

Genes (8): ALKBH8, ARHGEF10, SPSB4, ERRFI1, ALDH2, OXNAD1, AFG3L2, PRKAG2
Column: main.nxml--Candidate_gene

Paper: PMC3490334
